Paper: PMC6504688
Source: Rummagene, which extracts columns of genes from supplementary tables. Genes are given as human symbols even where the study used another organism, and not in the table's order.

Column: Table_1.XLSX-Table_S2-Table_S2_Differentially_expressed_genes
Caption: therapy or post-operative adjuvant chemotherapy. The clinical pathologic features of patients are given in **Table S1**  Click here for additional data file
Genes (169): GLP2R, FHL5, FABP4, PARM1, WFDC1, CXCL5, PRR15L, MYOCD, WEE1, SPARCL1, ECM2, NRN1, FCER1A, FGG, MYH11, CP, SORBS1, CCL21, H1-5, COLEC12, EMCN, LMOD1, OLFM4, CST4, GSTM5, SULT1B1, TGFBR3, SERPINB3, GNG11, GPC3, MT1A, SLC16A4, PNPLA3, CRISPLD2, SCARA3, ANGPTL1, MFAP4, TARP, MYCT1, ADAMTS9, CFH, TNXB, SLIT2, LYVE1, NTRK2, SPINK1, AKAP12, CMA1, GFRA1, FAM177B, CYP2S1, IGSF6, NR4A2, CASQ2, CD177, CEACAM5, EFEMP1, CHI3L1, HSPB6, MAL2, ABCA8, ANK2, MGP, HP, FGF7, PLA2G2A, DES, SMOC2, FCGBP, RBMS3, EDNRB, MAMDC2, ITGAX, ADAMTS1, PMP2, EMP1, TMT1A, FGF19, TAF9B, H3C11, PRKAR2B, MFAP5, SEMA3D, ABCC9, CCDC80, C7, SYNPO2, CRP, PDK4, SLIT3, CSF3R, PTX3, ASPA, PI16, CFD, MUC4, B3GALT2, S100A14, VIP, NEGR1, H4C13, CFL2, MMP12, FGA, SPON1, FLNC, FGB, SCN7A, COL10A1, H2AC15, TFPI2, SLCO2A1, IGF1, SRPX, KRT23, ARHGEF26, MMRN1, ITIH2, PIK3R1, OMD, MYH10, CHRDL1, PLN, LRRC19, MEOX2, CDH3, JAM2, AQP9, PODN, UGCG, SVEP1, IL17RB, DPT, F13A1, CYBRD1, CNTN1, PTGIS, APOD, FBLN5, CTNNAL1, PI3, DSG3, NCF2, COL14A1, STEAP3, NEXN, TACSTD2, MYL9, CH25H, SCG2, SCEL, CXCL6, CLU, TMEM150C, SULT1E1, PTGDS, LIFR, PMP22, DOK5, PLPP1, RCAN2, CDH19, GLYATL2, OGN, JUP, FGF2, APOC1, CNN1, ABI3BP
